Paper: PMC3105003
Gene lists read by software from the paper's tables and supplementary files (Rummagene). Names were converted to human gene symbols, whatever the organism studied; row order is not kept.

Column: pone.0020238.s002.docx-0-Gene
Caption: of these candidate target genes (Molecular Annotation System, MAS, http://bioinfo.capitalbio.com/mas) were used (Tables S1, **S2**)  Pathways analysis of miR-34a candidate genes using MAS software ( http://bioinfo.capitalbio.com/mas ). Three pathways related to the termination stage of liver regeneration are listed.(DOCX)  Click here for additional data file
Genes (10): BCL2, CCND1, CCNE2, CDC25A, CDK6, CYCS, E2F5, INHBB, MAP3K14, SMAD4
